Paper: PMC3629481
Gene lists read by software from the paper's tables and supplementary files (Rummagene). Names were converted to human gene symbols, whatever the organism studied; row order is not kept.

Column: e-69-0m200.nxml--Unnamed_0
Genes (5): C4A C6 C5 C12orf57 C9
